Paper: PMC11075146
Source: Rummagene, which extracts columns of genes from supplementary tables. Genes are given as human symbols even where the study used another organism, and not in the table's order.

Column: main.nxml-Table_3-Gene
Genes (8): EGR1 VCAN CYBB MS4A4A MAPK14 CD44 TIMP1 CD163
